Paper: PMC13647910
Source: Rummagene, which extracts columns of genes from supplementary tables. Genes are given as human symbols even where the study used another organism, and not in the table's order.

Column: 13395_2026_437_MOESM3_ESM.xlsx-NSAA-EntrezGeneSymbol; 13395_2026_437_MOESM3_ESM.xlsx-10MWRV-EntrezGeneSymbol; 13395_2026_437_MOESM3_ESM.xlsx-RFV-EntrezGeneSymbol; 13395_2026_437_MOESM4_ESM.xlsx-NSAA-EntrezGeneSymbol; 13395_2026_437_MOESM4_ESM.xlsx-10MRWV-EntrezGeneSymbol; and 1 more
Genes (1149): A1BG, A2M, AADAT, ABHD10, ABL2, ACADM, ACADS, ACAN, ACE, ACE2, ACHE, ACO1, ACOT12, ACP1, ACP5, ACVRL1, ADA2, ADAM12, ADAM22, ADAM23, ADAMTS13, ADAMTS3, ADAMTSL1, ADGRB1, ADGRB2, ADGRE2, ADGRF5, ADGRL3, ADH1C, ADH4, ADH7, ADIPOQ, AFM, AGER, AGO3, AGR2, AGRP, AGT, AK2, AKR1B1, ALB, ALCAM, ALDOA, ALDOB, ALDOC, ALKBH3, AMBP, AMH, AMIGO1, AMIGO2, AMY1A, AMY2A, AMY2B, ANG, ANGPT1, ANGPT2, ANGPTL3, ANGPTL4, ANGPTL8, ANKRD2, ANTXR1, ANTXR2, ANXA1, ANXA2, ANXA3, AOC2, AOC3, AP1AR, APBB2, APCS, APLP1, APOA2, APOA4, APOA5, APOC3, APOE, APOH, APOL1, APPL1, APRT, ARG1, ARHGDIA, ARHGDIB, ARHGEF10, ARMC5, ARSA, ART3, ASAH2, ASF1B, ASPN, ATF6, ATP1B1, ATP1B2, ATP5IF1, ATP5PF, ATRN, B2M, B3GAT3, B3GNT2, B4GALT1, B4GALT2, B4GALT7, BAD, BASP1, BCAM, BCAN, BCL2, BGN, BIRC2, BLOC1S3, BLVRB, BMP1, BMP4, BMP5, BMP6, BMP7, BOC, BPIFB1, BRAF, BTN2A2, BTN3A2, BUD31, BZW2, C14orf93, C1QBP, C1QC, C1QL3, C1QTNF4, C1R, C1orf56, C2, C3, C4BPA, C7, C8G, CA1, CA10, CA2, CA3, CA6, CAB39, CADM1, CADM3, CALB2, CALR, CAMK1, CAMK1D, CANX, CAPN2, CAPN3, CAPNS1, CASP3, CAT, CAV2, CAVIN1, CBLN2, CBLN4, CCDC126, CCK, CCL11, CCL13, CCL17, CCL19, CCL2, CCL21, CCL22, CCL23, CCL26, CCL28, CCL5, CCL8, CCN1, CCN4, CCN5, CD109, CD14, CD163, CD2, CD200R1, CD209, CD248, CD28, CD33, CD36, CD4, CD46, CD48, CD5, CD55, CD5L, CD63, CD72, CD79B, CD86, CD8A, CD93, CDA, CDCP1, CDH11, CDH17, CDH3, CDH5, CDK15, CDKN3, CDNF, CDON, CDSN, CES1, CETN1, CFB, CFD, CFH, CFHR1, CFI, CFL1, CFTR, CGREF1, CHAD, CHCHD7, CHI3L1, CHKB, CHL1, CHMP3, CHN1, CHP1, CHRDL1, CHRDL2, CHST15, CILP2, CKM, CLEC3B, CLEC4C, CLEC6A, CLIC1, CLIC3, CLIC5, CLSTN1, CLSTN2, CLU, CNDP1, CNDP2, CNTF, CNTN1, CNTN2, CNTN4, CNTN6, CNTNAP2, COA3, COA4, COL10A1, COL11A2, COL13A1, COL15A1, COL1A1, COL28A1, COL2A1, COL5A1, COL6A1, COL6A3, COL6A5, COL9A1, COLEC11, COLEC12, COLGALT1, COMP, COPS2, COQ6, COQ7, COTL1, COX5A, COX6C, COX7A2L, CPB2, CPM, CPN1, CPN2, CPNE1, CPQ, CR1, CR2, CREM, CRH, CRIM1, CRTAC1, CRTAM, CRYZ, CRYZL1, CS, CSF1R, CSF3, CSMD2, CSPG4, CSRP3, CST3, CSTB, CTH, CTHRC1, CTSB, CTSD, CTSH, CTSK, CTSO, CUEDC1, CUL1, CXCL10, CXCL11, CXCL2, CXCL3, CXCL8, CYB561D1, CYCS, CYP2C19, DBT, DCBLD1, DCC, DCN, DCUN1D5, DCXR, DDR1, DEAF1, DECR1, DEFA1, DEFB104A, DES, DKK3, DLAT, DLD, DLK1, DLK2, DNAJB1, DNAJC19, DNPH1, DPEP1, DPEP2, DPH2, DPP4, DPP7, DPY30, DPYSL3, DPYSL5, DSG1, DSG4, DTNA, DUSP10, DUSP29, EBI3, ECE1, ECI1, ECM1, EEF1B2, EFCAB14, EFEMP1, EFNA5, EFNB2, EGF, EGFR, EHMT2, EID3, ELANE, EMC10, EMILIN3, ENG, ENO3, ENPEP, ENPP2, ENPP5, ENTPD5, ENTREP1, EPB41, EPHA2, EPHA4, EPHA5, EPHB1, EPHB2, EPHB6, ERBB3, ERBB4, ETFA, EVA1C, EXOC7, EXOG, EXOSC8, F2, F3, F7, F9, FABP2, FABP3, FABP4, FABP5, FAH, FAM171A2, FAM3B, FAP, FASLG, FASN, FBLN7, FBP1, FBP2, FCER2, FCGR2B, FCGR3B, FCGRT, FCMR, FCN1, FCN3, FCRL1, FCRL2, FCRL4, FCRL6, FDCSP, FGB, FGF18, FGF19, FGF23, FGF7, FGFR1, FGG, FGL1, FJX1, FKBP5, FKBP7, FLNA, FLRT1, FLRT2, FLT4, FMOD, FN1, FOLH1, FOLR2, FOXO1, FRZB, FSTL1, FTH1, FTL, FTMT, FUCA1, GALNT14, GAS1, GAS2, GBP1, GBP2, GC, GCHFR, GDF11, GDF2, GEMIN7, GFRA2, GGH, GHR, GHRL, GIP, GJD2, GLIPR2, GLRX, GLRX2, GLUL, GNAQ, GOLM1, GOLM2, GOT1, GOT2, GP1BA, GPC6, GPD1, GPI, GPNMB, GPR26, GPT, GPX1, GRID2, GRN, GSN, GSR, GSS, GSTA2, GSTO1, GUSB, GYG2, GZMA, H6PD, HABP2, HAMP, HAPLN1, HAUS1, HBB, HBEGF, HBQ1, HDGFL3, HEMK2, HERC1, HGFAC, HHLA2, HIBADH, HIBCH, HJV, HMG20A, HMG20B, HMGCR, HMOX1, HNF4A, HOMER1, HP, HPCAL1, HPGDS, HPX, HRG, HS6ST3, HSD11B1, HSP90AA1, HSP90B1, HSPA1A, HSPA9, HSPG2, HTRA1, HTRA2, IAPP, IBSP, ICAM1, ICAM2, ICOSLG, IDH1, IDI2, IDS, IDUA, IFNB1, IGDCC4, IGF1, IGF1R, IGF2, IGFALS, IGFBP1, IGFBP2, IGFBP3, IGFBP4, IGFBP6, IGLL1, IGLON5, IGSF3, IL11RA, IL12B, IL13RA1, IL15, IL15RA, IL17B, IL17RA, IL17RC, IL18BP, IL1A, IL1B, IL1R1, IL1RAPL1, IL1RN, IL22, IL27RA, IL2RA, IL2RB, IL2RG, IL36A, IL3RA, IL4, IL6, IL6R, IL6ST, IL7, IL9, ILF3, ING1, INHBA, INHBB, INHBC, INIP, INS, INSR, ISLR2, ITGAM, ITIH1, ITIH2, ITIH3, ITIH4, ITIH5, ITLN1, ITM2A, JAG1, JAK2, JAM2, JAML, JCHAIN, JUN, JUP, KCTD3, KDR, KIAA0040, KIAA1549L, KIF3B, KIRREL2, KIT, KL, KLK10, KLK14, KREMEN1, KREMEN2, KRT1, KRT5, L1CAM, LAG3, LAMP1, LARGE1, LBP, LCN1, LCN2, LDHA, LDHB, LDLR, LEFTY2, LEP, LEPR, LGALS3, LGALS3BP, LGALS8, LGMN, LIFR, LILRA1, LILRA2, LILRA3, LILRA4, LILRA6, LILRB1, LILRB2, LILRB5, LIMA1, LIMK1, LIN7B, LINGO1, LIPG, LMAN2, LPL, LRFN2, LRFN4, LRIG1, LRP1, LRP1B, LRP5, LRP8, LRPAP1, LRRC15, LRRC4, LRRC4C, LRRK2, LRRTM2, LSAMP, LTBP4, LTF, LUM, LY75, LY86, LY9, LYPD3, LYVE1, LYZ, MADCAM1, MAN1A2, MAN1C1, MAPK13, MAPKAPK5, MAPT, MARCKSL1, MARCO, MAT2A, MATN2, MATN3, MATN4, MB, MCAM, MDGA1, MDGA2, MDH1, ME1, ME2, MEOX2, MET, MFAP5, MFGE8, MGAT1, MGAT5, MGP, MIA, MICA, MICB, MINPP1, MLYCD, MMP10, MMP12, MMP13, MMP19, MMP2, MMP3, MMP7, MMP8, MMP9, MMRN2, MPI, MPO, MPZ, MPZL2, MRC1, MRC2, MRPL12, MRPL14, MRPL21, MSI2, MSLN, MSMB, MSMP, MSN, MSR1, MSTN, MUC16, MUSTN1, MXRA8, MYBPC1, MYBPC2, MYBPC3, MYC, MYL3, MYL4, MYL6B, MYOM2, MYOM3, NAAA, NAGK, NAGPA, NAMPT, NAT1, NBL1, NCAM1, NCAM2, NCR2, NDEL1, NDST1, NDUFA2, NECTIN1, NEK7, NELL1, NELL2, NEO1, NEUROG3, NFKB1, NFKBIA, NGF, NID1, NME8, NOG, NOTCH1, NOTCH2, NOTCH3, NPFF, NPPA, NPTN, NPTX2, NPTXR, NPY, NR1H2, NR3C1, NRCAM, NRP1, NRP2, NRXN1, NT5C3A, NT5M, NTF3, NTM, NTMT1, NTRK2, NTRK3, NUBP2, NUCB2, NUDC, NUDCD3, NXT1, OASL, OGFR, OLFM1, OLFM2, OMD, OMG, OPCML, OTC, OXSM, P3H1, P4HB, PAM, PAPPA, PARK7, PARP16, PCDH1, PCDH10, PCDH17, PCDH9, PCK2, PCNA, PCOLCE, PCOLCE2, PCSK1N, PCSK9, PCYT1A, PDCD1, PDCD1LG2, PDCD6, PDHX, PDIA3, PDLIM3, PEAR1, PENK, PEX14, PFDN2, PFKM, PFN1, PGD, PGK1, PGLYRP1, PGLYRP2, PGM1, PGPEP1, PHEX, PHOSPHO1, PI3, PIANP, PICK1, PIGR, PIM1, PKM, PLA2G12B, PLA2G2A, PLA2G7, PLA2R1, PLAT, PLAUR, PLCB1, PLCD1, PLG, PLK1, PLOD2, PLXNA1, PLXNB2, PLXNC1, PLXND1, PNPLA2, POFUT3, POMC, PON1, PON2, POSTN, PPARA, PPARG, PPIA, PPIB, PPIC, PRCP, PRDX5, PRDX6, PRG2, PRG3, PRKAR1A, PRKAR1B, PRKCSH, PROCR, PROS1, PRPF19, PRXL2A, PSAPL1, PSAT1, PSMA1, PSMA2, PSMA3, PSMA6, PSMB1, PSMB2, PSMB4, PSMB9, PSMC5, PSME1, PTEN, PTGFRN, PTGS2, PTHLH, PTK7, PTN, PTPN1, PTPRD, PTPRJ, PTPRR, PTPRU, PTRH2, PZP, QPCTL, QSOX1, QSOX2, RAB24, RAB3IL1, RAB7A, RAN, RARRES2, RBL2, RBP4, RBP7, REG1A, REG3A, REG3G, REN, RET, RFX5, RGMA, RGMB, RGS21, RNASE3, RNF34, RNF8, RNPEP, ROBO1, ROBO2, ROBO4, ROR1, RPIA, RPS27A, RPS6KA3, RRAD, RSPO3, RTN4R, RTN4RL1, S100A4, S100A6, S100A8, S100A9, SCARA5, SCARF2, SCG3, SCIN, SCUBE3, SDC3, SDHAF2, SDHB, SELE, SELENBP1, SELENOF, SELENOS, SELL, SELPLG, SEMA3B, SEMA3G, SEMA4D, SEMA6A, SEMA6B, SEMA6C, SEMA6D, SEMA7A, SERPINA11, SERPINA12, SERPINA5, SERPINA6, SERPINA7, SERPINA9, SERPINB1, SERPIND1, SERPINF1, SERPINF2, SERPING1, SERPINH1, SEZ6L, SFRP1, SFRP4, SFTPD, SH3GL3, SHBG, SHC1, SHD, SHMT1, SIGLEC1, SIGLEC14, SIGLEC5, SIGLEC6, SIGLEC7, SIRT2, SIRT3, SLAMF6, SLAMF7, SLC14A2, SLC3A2, SLIT2, SLIT3, SLITRK1, SLITRK2, SLITRK3, SLITRK4, SLITRK5, SMOC2, SMPD1, SNAP25, SNCG, SNRPC, SNRPG, SNTN, SNX3, SOCS3, SORCS1, SOST, SOX10, SPA17, SPAG7, SPARC, SPARCL1, SPATA20, SPINT1, SPINT2, SPN, SPOCK2, SPON1, SPP1, SRGN, SRL, SSB, SSR1, SST, ST8SIA1, ST8SIA4, STAC, STARD7, STAT3, STAT5A, STK4, STUB1, STX1A, SULT2A1, SVEP1, SWAP70, SYNJ2BP, TAF15, TAGLN, TBC1D24, TBX5, TCAP, TCF4, TCL1A, TCN2, TEK, TF, TFRC, TGFBI, TGFBR3, THAP4, THBS1, THBS2, THBS4, THSD1, THSD7A, TIE1, TIMD4, TIMM8A, TIMP2, TIMP4, TK2, TKT, TLL1, TLN2, TLR4, TMCC3, TMED10, TMEM132A, TMEM132B, TMEM132C, TMEM132D, TNC, TNF, TNFAIP6, TNFRSF11B, TNFRSF13C, TNFRSF17, TNFRSF21, TNFRSF8, TNFSF11, TNFSF13B, TNFSF15, TNMD, TNNI2, TNNI3, TNNT2, TNNT3, TNXB, TOP1, TOR1AIP1, TP53, TP53I11, TP53I3, TPI1, TPM1, TPM3, TPO, TPSB2, TREML2, TRIM27, TRIM28, TSEN15, TTC9, TTN, TWSG1, TXN, TXNDC11, TYMS, U2AF2, UBE2D2, UBE2D3, UBE2L6, UBL3, UBXN4, UGP2, UMOD, UNC5B, UNC5D, UQCRB, USO1, USP14, USP2, USP25, UST, UTS2R, VAPA, VARS1, VASN, VCAM1, VDR, VEGFA, VEGFD, VILL, VIT, VOPP1, VSIG4, VTN, VWC2, VWF, WASL, WFDC6, WFIKKN2, WIF1, WNT3A, WNT7A, XXYLT1, YWHAG, YWHAQ, ZFAND5

Column: 13395_2026_437_MOESM5_ESM.xlsx-Across-patient_analysis-EntrezGeneSymbol
Genes (12): ACOT12, ANTXR2, ART3, ATP5PF, CFB, COQ7, OXSM, PEX14, RARRES2, RGMA, SERPINF1, SPA17

Column: 13395_2026_437_MOESM5_ESM.xlsx-Within-patient_analysis-EntrezGeneSymbol
Genes (59): ABHD10, ACOT12, ALDOA, ANTXR2, AP1AR, ART3, ATP5PF, CAPN3, CAPNS1, CFB, CFH, CFI, CHP1, CNDP1, CNTN6, COQ7, COX5A, CS, CUL1, DLAT, EHMT2, FABP4, FCRL4, FTMT, GGH, GHR, GLUL, H6PD, ICOSLG, IL6, LEP, LIPG, MCAM, ME2, MLYCD, MRPL12, MSR1, NAMPT, NDUFA2, NT5M, OXSM, PDHX, PEX14, PFKM, RAB24, RGMA, RPIA, RTN4R, SDHAF2, SDHB, SERPINF1, SHD, SPA17, SPARC, SSB, TLN2, UGP2, VEGFD, VSIG4
